Gene lists read by software from the paper's tables and supplementary files (Rummagene). Names were converted to human gene symbols, whatever the organism studied; row order is not kept.

Genes (12): MT-ATP6, MT-ATP8, MT-CO1, MT-CO2, MT-CO3, MT-ND1, MT-ND2, MT-ND3, MT-ND4, MT-ND4L, MT-ND5, MT-ND6
Column: TMDN_1_1258343.nxml--Gene

Paper: PMC7799783
